Paper: PMC12137895 (part 1 of 2)
Gene lists read by software from the paper's tables and supplementary files (Rummagene). Names were converted to human gene symbols, whatever the organism studied; row order is not kept.

Column: jjaf076_suppl_supplementary_table_s5.xlsx-M0_R_Pre-tx_vs_M0_R_Post-tx-gene
Genes (917): A2M, ABI3, ABRACL, ACP5, ACTB, ACTG1, ACTR2, ACTR3, ADAMDEC1, AHR, AIF1, AKR1A1, AKR1B1, ALDH1A1, ANAPC11, ANAPC16, ANP32A, ANXA1, ANXA11, ANXA2, ANXA5, ANXA7, AOAH, AP1B1, AP2M1, AP2S1, APEX1, APLP2, APOC1, APOE, APRT, ARF1, ARF4, ARHGAP18, ARHGDIA, ARHGDIB, ARL2, ARL6IP4, ARL6IP5, ARLN, ARPC1B, ARPC2, ARPC3, ARPC4, ARRB2, ASAH1, ATF5, ATOX1, ATP5F1A, ATP5F1B, ATP5F1C, ATP5F1E, ATP5IF1, ATP5MC1, ATP5MC2, ATP5MC3, ATP5ME, ATP5MF, ATP5MG, ATP5MJ, ATP5MK, ATP5PB, ATP5PD, ATP5PF, ATP6AP2, ATP6V0B, ATP6V0D1, ATP6V0D2, ATP6V0E1, ATP6V1B2, ATP6V1E1, ATP6V1F, ATP6V1G1, AURKAIP1, B2M, BANF1, BAX, BBLN, BCAP31, BEX4, BID, BLOC1S1, BLOC1S6, BLVRA, BLVRB, BOLA3, BRI3, BRK1, BST2, BTF3, BZW1, C11orf58, C19orf53, C1QA, C1QB, C1QC, C1orf162, C1orf54, CALM1, CALM2, CALM3, CALR, CANX, CAP1, CAPG, CAPZA1, CAPZA2, CAPZB, CARD16, CASP1, CASP4, CAST, CAT, CBX3, CCL18, CCNI, CCT3, CD14, CD163, CD163L1, CD164, CD209, CD4, CD44, CD48, CD52, CD53, CD63, CD68, CD74, CD81, CD9, CDC37, CDC42, CFL1, CHCHD1, CHCHD2, CHMP2A, CHMP3, CHMP4A, CHMP5, CIAO2B, CIB1, CIRBP, CLEC10A, CLEC2B, CLEC7A, CLIC1, CLTA, CLTC, CNBP, CNDP2, COMMD6, COPE, COPS9, COPZ1, CORO1A, CORO1B, COTL1, COX14, COX17, COX20, COX4I1, COX5A, COX5B, COX6A1, COX6B1, COX6C, COX7A2, COX7A2L, COX7B, COX7C, COX8A, COXFA4, CPVL, CREG1, CSDE1, CSF1R, CSNK2B, CST3, CSTA, CSTB, CTSA, CTSB, CTSC, CTSD, CTSH, CTSL, CTSS, CTSZ, CXCL10, CXCL9, CYBA, CYBB, CYCS, CYFIP1, CYRIB, CYSTM1, DAB2, DAD1, DAZAP2, DBI, DDT, DDX3X, DDX5, DECR1, DEK, DNAJA1, DNAJB6, DNAJC15, DNAJC8, DNASE1L3, DNMT1, DNPH1, DOK2, DRAP1, DSTN, DYNLL1, DYNLT1, ECH1, ECHS1, EDF1, EEF1A1, EEF1B2, EEF1D, EEF2, EFHD2, EIF1, EIF1B, EIF2S2, EIF3A, EIF3D, EIF3E, EIF3G, EIF3H, EIF3I, EIF3K, EIF3L, EIF3M, EIF4A2, EIF4B, EIF4E2, EIF4G2, EIF5A, ELOB, ELOC, ENO1, ENPP2, ENY2, EPSTI1, ERH, ERP29, ESD, F13A1, FABP1, FABP5, FAU, FCER1G, FCGR2A, FCGR3A, FCGRT, FCHO2, FERMT3, FGL2, FIS1, FKBP1A, FKBP2, FOLR2, FPR3, FTH1, FTL, FUCA1, FUOM, FYB1, GABARAPL2, GAPDH, GATM, GBP1, GBP4, GCA, GDI2, GHITM, GIMAP4, GIMAP7, GLIPR1, GLO1, GLUL, GM2A, GMFG, GNAI2, GNAI3, GNAS, GNB1, GNB2, GNG5, GNPDA1, GNS, GOLGA4, GPNMB, GPR34, GPSM3, GPX4, GRB2, GRN, GSDMD, GSN, GSTK1, GSTO1, GSTP1, GTF2A2, GTF2H5, GTF3C6, GUK1, H2AJ, H2AZ1, H3-3A, H3-3B, HADHA, HCK, HCLS1, HCST, HDLBP, HIGD2A, HINT1, HLA-A, HLA-B, HLA-C, HLA-DMA, HLA-DMB, HLA-DPA1, HLA-DPB1, HLA-DQA1, HLA-DQA2, HLA-DQB1, HLA-DRA, HLA-DRB1, HLA-DRB5, HLA-E, HLA-F, HMGB1, HMGN1, HMGN2, HMGN3, HMOX1, HNMT, HNRNPA1, HNRNPA2B1, HNRNPA3, HNRNPC, HNRNPDL, HNRNPF, HNRNPK, HNRNPM, HSBP1, HSP90AA1, HSP90AB1, HSP90B1, HSPA1A, HSPA5, HSPA8, HSPD1, HSPE1, IDH1, IDH3G, IFI16, IFI27, IFI27L2, IFITM2, IFITM3, IFNGR1, IGF1, IGSF6, IL18, IL2RA, IRF8, ISCU, ISG15, ITGB2, ITM2B, JAML, JCHAIN, JPT1, KCTD12, KPNB1, LACC1, LAMP1, LAMP2, LAMTOR1, LAMTOR2, LAMTOR4, LAMTOR5, LAP3, LAPTM4A, LAPTM5, LASP1, LCP1, LDHA, LDHB, LGALS1, LGALS2, LGALS3, LGMN, LILRB4, LIMS1, LIPA, LITAF, LRPAP1, LRRFIP1, LSM10, LSM3, LSM5, LSM6, LSM7, LSP1, LST1, LY96, LYZ, M6PR, MACROH2A1, MAF, MAFB, MAPRE1, MARCKS, MBNL1, MDH1, MDH2, MGST2, MGST3, MICOS10, MICOS13, MMP12, MMP9, MNDA, MOB1A, MORF4L1, MPC1, MPEG1, MPP1, MRC1, MRFAP1, MRPL20, MRPL33, MRPL34, MRPL40, MRPL51, MRPL52, MRPL54, MRPL57, MRPS15, MRPS18C, MRPS21, MS4A4A, MS4A6A, MS4A7, MSN, MT-ATP6, MT-ATP8, MT-CO1, MT-CO2, MT-CO3, MT-CYB, MT-ND1, MT-ND2, MT-ND3, MT-ND4, MT-ND4L, MT-ND5, MT-ND6, MT2A, MTPN, MYL12A, MYL12B, MYL6, NAA20, NAA38, NACA, NAGK, NAMPT, NANS, NAP1L1, NARS1, NCF4, NCKAP1L, NCOA4, NDUFA1, NDUFA11, NDUFA12, NDUFA13, NDUFA2, NDUFA3, NDUFA6, NDUFAB1, NDUFB1, NDUFB10, NDUFB11, NDUFB2, NDUFB3, NDUFB4, NDUFB5, NDUFB7, NDUFB8, NDUFC1, NDUFC2, NDUFS5, NDUFS6, NDUFS7, NDUFS8, NDUFV2, NECAP2, NEDD8, NINJ1, NOP10, NPC2, NPM1, NSA2, NUCKS1, NUCLEOLIN, OAZ1, OAZ2, OST4, OSTC, OSTF1, P4HB, PA2G4, PABPC1, PAIP2, PAK2, PCBD1, PCBP1, PCBP2, PDCD10, PDCD5, PDIA3, PDIA6, PEBP1, PEPD, PET100, PFDN2, PFDN5, PFN1, PGAM1, PGK1, PHB1, PHPT1, PIGR, PKM, PLA2G7, PLAAT4, PLD3, PLEK, PLEKHB2, PLEKHO1, PLIN2, PLSCR1, PLTP, PNRC1, POLR1D, POLR2E, POLR2J, POLR2L, POMP, PPA1, PPDPF, PPIA, PPIB, PPP1CB, PPP1R18, PPT1, PRDX1, PRDX2, PRDX3, PRDX5, PRDX6, PRELID1, PSAP, PSMA1, PSMA2, PSMA3, PSMA4, PSMA5, PSMA7, PSMB1, PSMB2, PSMB3, PSMB4, PSMB8, PSMB9, PSMC2, PSMC5, PSMD4, PSMD7, PSMD8, PSME1, PSME2, PSMG2, PTGDS, PTGES3, PTMA, PTP4A2, PTPN6, PTPRC, PYCARD, RAB10, RAB13, RAB32, RAB5C, RAB7A, RAB8A, RAC1, RACK1, RAN, RAP1A, RAP1B, RASSF4, RB1, RBIS, RBM3, RBM8A, RBPJ, RBX1, REEP5, REX1BD, RGS10, RHOA, RHOG, RNASE1, RNASE6, RNASET2, RNF181, RNF213, RNF7, RNH1, ROMO1, RPL10, RPL10A, RPL11, RPL12, RPL13, RPL13A, RPL14, RPL15, RPL17, RPL18, RPL18A, RPL19, RPL21, RPL22, RPL23, RPL23A, RPL24, RPL26, RPL27, RPL27A, RPL28, RPL29, RPL3, RPL30, RPL31, RPL32, RPL34, RPL35, RPL35A, RPL36, RPL36A, RPL37, RPL37A, RPL38, RPL39, RPL4, RPL41, RPL5, RPL6, RPL7, RPL7A, RPL8, RPL9, RPLP0, RPLP1, RPLP2, RPN2, RPS10, RPS11, RPS12, RPS13, RPS14, RPS15, RPS15A, RPS16, RPS17, RPS18, RPS19, RPS19BP1, RPS2, RPS20, RPS21, RPS23, RPS24, RPS25, RPS26, RPS27, RPS27A, RPS27L, RPS28, RPS29, RPS3, RPS3A, RPS4X, RPS4Y1, RPS5, RPS6, RPS7, RPS8, RPSA, RSL24D1, RTCB, RTF2, RTN4, RTRAF, S100A10, S100A11, S100A4, S100A6, S100A9, S100B, SAMHD1, SAMSN1, SAP18, SARAF, SAT1, SCARB2, SCP2, SCPEP1, SDCBP, SDHB, SDHD, SEC11A, SEC14L1, SEC61B, SEC61G, SEC62, SELENOH, SELENOK, SELENOP, SELENOT, SELENOW, SEM1, SERBP1, SERF2, SERP1, SERPINB1, SERPINB6, SERPINF1, SERPING1, SET, SF3B5, SF3B6, SH3BGRL, SH3BGRL3, SH3GLB1, SKAP2, SKP1, SLC25A3, SLC25A5, SLC25A6, SLC40A1, SLC7A7, SLCO2B1, SLIRP, SMCO4, SMDT1, SMIM26, SMIM30, SMS, SNAP23, SNRPB, SNRPB2, SNRPC, SNRPD1, SNRPD2, SNRPD3, SNRPE, SNRPF, SNRPG, SNU13, SNX2, SNX3, SNX5, SNX6, SOD1, SOD2, SON, SP100, SPCS1, SPCS2, SPCS3, SPI1, SQSTM1, SRGN, SRI, SRP14, SRP9, SRRM1, SRSF3, SSB, SSBP1, SSR2, SSR3, SSR4, ST13, STAB1, STAT1, STMN1, STMP1, SUB1, SUMO1, SUMO2, SYF2, TAGLN2, TALDO1, TAX1BP1, TBCA, TCEA1, TCEAL4, TCEAL8, TCF25, TCP1, TFPT, TGFBI, TGOLN2, TIMM13, TIMM8B, TKT, TLN1, TMA7, TMBIM4, TMBIM6, TMEM14B, TMEM14C, TMEM176A, TMEM176B, TMEM230, TMEM256, TMEM258, TMEM50A, TMEM59, TMIGD3, TMSB10, TMSB4X, TNFAIP8, TNFSF13B, TOMM20, TOMM7, TPM3, TPM4, TPMT, TPT1, TRAPPC1, TRAPPC2L, TRMT112, TSPO, TUBA1A, TUBA1B, TUBA1C, TUBB, TUFM, TXN, TXNDC17, TXNIP, TXNL1, TYROBP, UBA52, UBB, UBC, UBE2D3, UBE2I, UBE2L3, UBE2L6, UBL5, UBXN1, UBXN4, UCP2, UFC1, UFM1, UGP2, UQCC2, UQCC5, UQCR10, UQCR11, UQCRB, UQCRC2, UQCRH, UQCRQ, UXT, VAMP5, VAMP8, VAPA, VDAC1, VDAC2, VDAC3, VIM, VPS28, VPS29, VPS35, WASF2, WDR83OS, WIPF1, XRCC5, YBX1, YWHAB, YWHAE, YWHAH, YWHAZ, ZEB2, ZFP36L1, ZNF106, ZNF706, ZNHIT1

Column: jjaf076_suppl_supplementary_table_s5.xlsx-Rib_hi_R_Pre-tx_vs_R_Post-tx-gene
Genes (890): ABI3, ABRACL, ACTB, ACTG1, ACTN4, ACTR2, ACTR3, AIF1, AKR1A1, ANAPC11, ANAPC16, ANP32A, ANP32B, ANXA1, ANXA11, ANXA2, ANXA5, ANXA7, AP2M1, AP2S1, APOC1, APRT, ARF1, ARF4, ARHGDIA, ARHGDIB, ARL6IP4, ARL6IP5, ARLN, ARPC1B, ARPC2, ARPC3, ARPC4, ARPC5, ARRB2, ATF5, ATG3, ATOX1, ATP5F1A, ATP5F1B, ATP5F1C, ATP5F1E, ATP5IF1, ATP5MC1, ATP5MC2, ATP5MC3, ATP5ME, ATP5MF, ATP5MG, ATP5MJ, ATP5MK, ATP5PB, ATP5PD, ATP5PF, ATP5PO, ATP6V0B, ATP6V0D1, ATP6V0E1, ATP6V1B2, ATP6V1F, ATP6V1G1, AURKAIP1, B2M, BANF1, BBLN, BCL2A1, BEX4, BID, BLOC1S1, BLVRA, BLVRB, BRI3, BRK1, BST2, BTF3, BTG1, BUD31, BZW1, C11orf58, C19orf53, C1QA, C1QB, C1QBP, C1QC, C1orf162, C1orf54, CACYBP, CALM1, CALR, CAMTA1, CAP1, CAPG, CAPZA1, CAPZA2, CAPZB, CARD16, CASP1, CASP4, CAT, CBX3, CCNI, CCT2, CCT3, CCT5, CCT6A, CCT7, CCT8, CD44, CD48, CD52, CD63, CD74, CDC37, CDC42, CFL1, CFLAR, CHCHD2, CHMP2A, CHMP4A, CHMP5, CHURC1, CIAO2B, CIB1, CIRBP, CKLF, CLEC10A, CLIC1, CLTA, CNBP, CNDP2, CNN2, COA4, COMMD3, COMMD6, COMMD8, COPE, COPS9, COPZ1, CORO1A, CORO1B, COTL1, COX14, COX17, COX4I1, COX5A, COX5B, COX6A1, COX6B1, COX6C, COX7A2, COX7A2L, COX7B, COX7C, COX8A, COXFA4, COXFA4L3, CPPED1, CPVL, CSDE1, CSNK2B, CST3, CSTA, CSTB, CTSC, CTSD, CTSH, CTSS, CTSZ, CWC15, CYBA, CYCS, CYRIB, CYSTM1, DAB2, DAZAP2, DBI, DBNL, DDT, DDX18, DDX21, DDX3X, DDX5, DEK, DGUOK, DNAJA1, DNAJB6, DNAJC15, DNAJC7, DNAJC8, DNASE1L3, DRAP1, DSTN, DYNLL1, DYNLRB1, DYNLT1, ECHS1, EDF1, EEF1A1, EEF1B2, EEF1D, EEF2, EFHD2, EID1, EIF1, EIF1B, EIF2S2, EIF2S3, EIF3A, EIF3D, EIF3E, EIF3F, EIF3G, EIF3H, EIF3I, EIF3J, EIF3K, EIF3L, EIF3M, EIF4A2, EIF4B, EIF4E2, EIF4G2, EIF5A, EIF6, ELOB, EML4, ENO1, ENY2, EPSTI1, ERCC1, ERH, ERP29, ETFB, EZR, FABP1, FABP5, FAM162A, FAU, FCER1G, FCGRT, FERMT3, FGL2, FIBP, FIS1, FKBP1A, FKBP3, FLOT1, FTH1, FTL, FUNDC2, FUOM, FYB1, GABARAPL2, GADD45GIP1, GAPDH, GBP1, GBP2, GBP4, GCA, GDI2, GET3, GHITM, GIMAP4, GIMAP7, GLIPR2, GLRX, GLUL, GMFG, GNAI2, GNAI3, GNG5, GPSM3, GPX4, GRB2, GRN, GSN, GSTK1, GSTO1, GSTP1, GTF2A2, GTF2H5, GTF3A, GTF3C6, GUK1, H2AZ1, H3-3A, H3-3B, H4C3, HCK, HCLS1, HCST, HDLBP, HIF1A, HIGD2A, HINT1, HLA-A, HLA-B, HLA-C, HLA-DMA, HLA-DPA1, HLA-DPB1, HLA-DQA1, HLA-DQA2, HLA-DQB1, HLA-DRA, HLA-DRB1, HLA-DRB5, HLA-E, HLA-F, HMGB1, HMGN1, HMGN2, HMGN3, HMOX1, HNRNPA1, HNRNPA2B1, HNRNPA3, HNRNPC, HNRNPDL, HNRNPF, HNRNPH1, HNRNPH3, HNRNPK, HNRNPM, HNRNPU, HSBP1, HSP90AA1, HSP90AB1, HSP90B1, HSPA1A, HSPA4, HSPA5, HSPA8, HSPB1, HSPD1, HSPE1, IDH3G, IDO1, IFI16, IFI27, IFI27L2, IFITM2, IFITM3, IGBP1, IGSF6, IK, IL1B, ILF3, ISG15, ISG20, ITGB2, ITM2B, JAML, JCHAIN, JPT1, JUND, KCTD12, KGD4, KYNU, LAMTOR1, LAMTOR2, LAMTOR4, LAMTOR5, LAP3, LAPTM5, LCP1, LCP2, LDHA, LDHB, LGALS1, LGALS2, LGALS3, LGALS9, LIMS1, LITAF, LMNA, LRRFIP1, LSM5, LSM6, LSM7, LSP1, LST1, LTB, LYZ, MACROH2A1, MARCKS, MBNL1, MCL1, MDH1, MDH2, METAP2, MGST3, MICOS10, MICOS13, MNDA, MOB1A, MORF4L1, MRPL18, MRPL20, MRPL21, MRPL33, MRPL41, MRPL51, MRPL52, MRPL54, MRPL57, MRPS21, MRPS33, MRPS7, MS4A6A, MSN, MT-ATP6, MT-ATP8, MT-CO1, MT-CO2, MT-CO3, MT-CYB, MT-ND1, MT-ND2, MT-ND3, MT-ND4, MT-ND4L, MT-ND5, MT-ND6, MT2A, MTIF3, MTPN, MX1, MYG1, MYH9, MYL12A, MYL12B, MYL6, MZB1, MZT2A, MZT2B, NAA38, NACA, NAGK, NAMPT, NANS, NAP1L1, NBDY, NCF2, NCF4, NCKAP1L, NDUFA1, NDUFA11, NDUFA12, NDUFA13, NDUFA2, NDUFA3, NDUFA5, NDUFA6, NDUFAB1, NDUFAF3, NDUFB1, NDUFB10, NDUFB11, NDUFB2, NDUFB3, NDUFB5, NDUFB7, NDUFB8, NDUFC1, NDUFC2, NDUFS2, NDUFS5, NDUFS6, NDUFS7, NDUFS8, NDUFV2, NDUFV3, NEDD8, NHP2, NINJ1, NME1, NOL7, NOP10, NOP53, NPC2, NPM1, NSA2, NUCKS1, NUCLEOLIN, NUDC, NUDT1, NUTF2, OAZ1, OAZ2, OLA1, OST4, OSTC, OSTF1, PA2G4, PABPC1, PAIP2, PAK1, PAK2, PARK7, PCBP1, PCBP2, PDAP1, PDCD5, PDCD6, PEA15, PEBP1, PET100, PFDN2, PFDN5, PFN1, PGAM1, PGK1, PGLS, PHB1, PHB2, PHPT1, PKM, PLAAT4, PLAC8, PLEK, PLSCR1, POLE4, POLR1D, POLR2E, POLR2G, POLR2I, POLR2J, POLR2K, POLR2L, POMP, PPA1, PPDPF, PPIA, PPIB, PPP1CA, PPP1CB, PRDX1, PRDX3, PRDX5, PRDX6, PRELID1, PRKAR1A, PRMT1, PRR13, PSAP, PSMA1, PSMA2, PSMA3, PSMA4, PSMA5, PSMA7, PSMB1, PSMB2, PSMB3, PSMB4, PSMB6, PSMB7, PSMB8, PSMB9, PSMC1, PSMC4, PSMC5, PSMD11, PSMD4, PSMD7, PSMD8, PSME1, PSME2, PSMG2, PTGES3, PTMA, PTMS, PTP4A2, PTPN6, PTPRC, PTRHD1, PYCARD, RAB31, RAB5C, RAB7A, RAB8A, RAC2, RACK1, RALA, RAN, RAP1A, RAP1B, RB1, RBIS, RBM3, RBM39, RBM8A, RBMX, RBPJ, RBX1, RGS10, RGS19, RHOA, RHOC, RHOG, RNF181, RNF7, RNH1, ROMO1, RPA3, RPL10, RPL10A, RPL11, RPL12, RPL13, RPL13A, RPL14, RPL15, RPL17, RPL18, RPL18A, RPL19, RPL21, RPL22, RPL22L1, RPL23, RPL23A, RPL24, RPL26, RPL27, RPL27A, RPL28, RPL29, RPL3, RPL30, RPL31, RPL32, RPL34, RPL35, RPL35A, RPL36, RPL36A, RPL36AL, RPL37, RPL37A, RPL38, RPL39, RPL4, RPL41, RPL5, RPL6, RPL7, RPL7A, RPL8, RPL9, RPLP0, RPLP1, RPS10, RPS11, RPS12, RPS13, RPS14, RPS15, RPS15A, RPS16, RPS17, RPS18, RPS19, RPS2, RPS20, RPS21, RPS23, RPS24, RPS25, RPS26, RPS27, RPS27A, RPS27L, RPS28, RPS29, RPS3, RPS3A, RPS4X, RPS4Y1, RPS5, RPS6, RPS7, RPS8, RPS9, RPSA, RSL1D1, RSL24D1, RTF2, RTRAF, RWDD1, S100A10, S100A11, S100A4, S100A6, S100A8, S100A9, S100B, SAMHD1, SAMSN1, SAP18, SAT1, SAT2, SCP2, SDCBP, SDF2L1, SDHD, SEC11A, SEC61B, SEC61G, SELENOH, SELENOK, SELENOP, SELENOW, SERBP1, SERF2, SERP1, SERPINB1, SERPINB9, SET, SF3B5, SF3B6, SH3BGRL, SH3BGRL3, SH3GLB1, SIVA1, SKAP2, SKP1, SLC25A3, SLC25A5, SLC25A6, SLC40A1, SLIRP, SMAP2, SMCO4, SMDT1, SMIM14, SMIM26, SNAP23, SNRPB, SNRPB2, SNRPC, SNRPD1, SNRPD2, SNRPD3, SNRPE, SNRPF, SNRPG, SNU13, SNX17, SNX2, SNX3, SNX6, SOD1, SOD2, SP100, SP110, SPCS1, SPCS2, SPI1, SRGN, SRI, SRP14, SRP72, SRP9, SRRM1, SRRM2, SRSF11, SRSF3, SRSF5, SRSF7, SSB, SSBP1, SSNA1, SSR2, SSR3, SSR4, ST13, STAT1, STAT3, STK17B, STMP1, SUB1, SUMO1, SUMO2, SUPT4H1, SYAP1, SYF2, SYNCRIP, TAGLN2, TALDO1, TAX1BP1, TBCA, TCF25, TCP1, THOC7, THRAP3, TIMM10, TIMM13, TIMM8B, TIMP1, TKT, TLN1, TMA7, TMBIM6, TMEM14B, TMEM14C, TMEM167A, TMEM176B, TMEM219, TMEM230, TMEM256, TMEM258, TMSB10, TMSB4X, TNFAIP8, TNFSF13B, TOMM20, TOMM22, TOMM7, TOP1, TPI1, TPM3, TPM4, TPMT, TPT1, TRAPPC1, TRAPPC6A, TRIR, TRMT112, TSPO, TUBA1A, TUBA1B, TUBB, TUBB4B, TUFM, TWF2, TXN, TXN2, TXNDC17, TXNIP, TYROBP, UBA52, UBB, UBC, UBE2A, UBE2D1, UBE2D3, UBE2I, UBE2L3, UBE2L6, UBE2N, UBL5, UBXN1, UCP2, UFC1, UGP2, UQCC2, UQCR10, UQCR11, UQCRB, UQCRC2, UQCRH, UQCRQ, UXT, VAMP5, VAMP8, VAPA, VASP, VDAC1, VDAC2, VDAC3, VIM, VPS29, VPS35, WARS1, WDR1, WDR83OS, WIPF1, XRCC5, XRCC6, YBX1, YWHAB, YWHAE, YWHAZ, ZC3H15, ZFAND6, ZMAT2, ZNF706, ZNHIT1
